Paper: PMC11753772
Gene lists read by software from the paper's tables and supplementary files (Rummagene). Names were converted to human gene symbols, whatever the organism studied; row order is not kept.

Column: Supplementary_Data2_18.pdf-4-Target_genes
Genes (7): LGR4, TNFRSF1B, MUC2, ZEB1, SNAI1, CDH2, VIM
